Paper: PMC9868558
Source: Rummagene, which extracts columns of genes from supplementary tables. Genes are given as human symbols even where the study used another organism, and not in the table's order.

Column: Table_2.docx-0-Gene
Caption: Click here for additional data file
Genes (16): CD27 CD28 CD40 CTLA4 CXCL2 FOXP3 GATA3 GZMA GZMB HLA-A ICOS IL10 LAG3 PDCD1LG2 PRF1 TNF

Column: Table_1.docx-0-Gene_Name
Caption: from Rooney et al (37). The genes included in this panel are listed in **Supplementary Table 1**  Click here for additional data file
Genes (35): BCL6 CCL2 CD27 CD274 CD28 CD40 CD70 CLEC4C CTLA4 CXCL2 CXCL8 FOXP3 GATA3 GPR146 GZMA GZMB HLA-A ICOS ICOSLG IL10 IL2 IL6 KDM6B LAG3 MX1 NCR1 PAX5 PDCD1LG2 PRF1 RORC SELP TNF TNFRSF4 TNFSF10 TNFSF14

Column: Table_3.xlsx-Table_S3-Unnamed_1
Caption: Click here for additional data file
Genes (34): BCL6 CCL2 CD27 CD274 CD28 CD40 CD70 CLEC4C CTLA4 CXCL2 CXCL8 FOXP3 GATA3 GPR146 GZMA GZMB HLA-A ICOS ICOSLG IL10 IL2 IL6 KDM6B LAG3 MX1 NCR1 PDCD1LG2 PRF1 RORC SELP TNF TNFRSF4 TNFSF10 TNFSF14
